Paper: PMC5833579
Gene lists read by software from the paper's tables and supplementary files (Rummagene). Names were converted to human gene symbols, whatever the organism studied; row order is not kept.

Column: 41419_2018_320_MOESM2_ESM.xls-up-regulated-Unnamed_5
Caption: PEAK**1**  Data set 1
Genes (483): ABCC2, ACAT1, ACTL10, ACTL8, ADAM21, ADGRL2, ADRA1B, AIF1, AK5, AK9, AKAP12, AKAP9, AKT2, ALDH7A1, ANKRD17, ANKRD26, ANKRD36, ANXA10, APOBEC3H, APP, ARCN1, ARHGAP18, ARHGAP19, ARHGEF19, ARK2C, ARPC4, ASPNAT, ATAD3C, ATF7IP, ATP2B4, ATRX, ATXN1, AWAT2, BCO1, BICD2, BRD4, BRWD1, BSDC1, BTBD7, BTC, BTN3A1, C11orf91, C6orf163, CACNA1B, CACNB2, CAMK2D, CAMK4, CAMTA1, CANX, CARNMT1, CASP7, CASP8, CCDC17, CCDC34, CCNE2, CDCA7, CDCA7L, CDHR5, CDK14, CDR2L, CEMIP, CEP15, CEP350, CEP68, CEP83, CERCAM, CFI, CHRNA6, CLOCK, CLSPN, CRIPTO, CRP, CRPPA, CXADR, CYP3A5, DCAF4L2, DCAF6, DDHD1, DDX3Y, DEFB121, DENND5B, DESI2, DIS3L2, DNAI3, DPY19L3, DSC2, DSG2, DZIP3, E2F3, E2F7, EDEM3, EHF, EIF2AK2, EPB41L4A, EPB41L4B, ETS2, EXOC6B, EXOC8, EXOSC6, FAM117B, FAM120A, FAM124B, FAM135A, FAM135B, FAM169A, FARP1, FBRSL1, FBXL17, FBXL18, FBXO31, FCHO2, FGF11, FGFBP3, FMN1, FOXA1, FOXE1, FUBP3, FXYD5, FZD3, G3BP2, GABBR1, GANAB, GATA2, GBP7, GFI1B, GFOD1, GOLGA6L10, GOLGB1, GOLIM4, GPATCH11, GPATCH3, GPR55, GPR62, GSTCD, GTF2IRD2, GTF3C4, GYG2, GYPE, H2AC6, H3C10, HABP4, HAL, HDAC11, HFE, HGSNAT, HK2, HLA-DQA1, HS3ST1, HS6ST2, HSD11B1, HSPA8, HSPG2, HYCC1, HYDIN, IFIT2, IFIT3, IFNLR1, IGFBP3, IL24, IL5, IL6R, IL6ST, INF2, INPP4B, IPMK, ISCA1, ISM1, ISM2, ITGB8, IVNS1ABP, JUN, KCNQ2, KCTD7, KDM2A, KDM2B, KIAA1586, KIF1B, KIFC2, KIR2DL4, KIR3DL1, KLHDC10, KLHDC3, KLHL23, KMT2E, KMT5B, KRABD5, KRT20, KRTAP20-4, L3MBTL3, LCOR, LEKR1, LHCGR, LMLN, LPP, LTA, LUC7L3, LYPLA2, MACROD2, MADCAM1, MAP2K5, MAP3K13, MAP3K5, MAP4, MAP4K4, MAP7D3, MARVELD3, MAX, MAZ, MCM10, ME1, METTL21A, METTL8, MKX, MMP23B, MMP7, MOB1A, MOB3B, MSMO1, MTAP, MTR, MTSS1, MTURN, MTUS1, MUC22, MYADM, MYB, MYO1B, MYO1G, MYO5C, MYOZ2, MYPOP, MZT2A, NAA16, NAMPT, NAT8, NCOA2, NEBL, NEFL, NEK6, NFIA, NFKBIB, NOLC1, NOXO1, NQO1, NR2F1, NRIP1, NUP133, OAS3, OGFR, OPA1, OPN3, OR1D5, OR51B2, OR51B4, OR51I1, OR52B2, OR5AP2, OR8G5, OSBPL8, OTUD6B, OTULINL, P2RY1, P3H1, PABPC4, PAN3, PARG, PARP1, PARP14, PARPBP, PCDH7, PCOLCE2, PCSK7, PDE3B, PDE6B, PF4, PGAM5, PHF6, PHOSPHO2, PIANP, PIP4K2B, PKD2L1, PLA2G6, PLCB3, PLCB4, PLCL2, PLEKHB2, PNPLA3, POLE, POLR1A, POP1, PP2D1, PPARGC1B, PPIL4, PPIP5K2, PPP1R18, PPP4R2, PPTC7, PRICKLE4, PRKACB, PRMT6, PROM2, PRR14L, PRSS57, PSMG4, PTGDR2, PTGR3, PTPRG, PTPRK, PYGO1, RAI1, RASSF3, RBAK, RBBP9, RBM25, RBM33, RBM44, RBP5, REEP3, RFESD, RGS2, RNF151, ROM1, ROR1, RPP30, RPRD2, RPS6KL1, RRM2, SAMD13, SAMD5, SCD5, SCG2, SCG3, SCLY, SCN5A, SCRN1, SDK1, SEMA3A, SEMA4D, SERTM2, SETD7, SETMAR, SF3B1, SF3B3, SGK2, SH3BP5, SHLD2, SHOX, SHPRH, SINHCAF, SLC16A9, SLC18B1, SLC19A1, SLC2A13, SLC30A5, SLC35G1, SLC39A9, SLC43A2, SLC5A1, SLCO6A1, SLF1, SLX4IP, SMARCA2, SMCHD1, SORD, SPARCL1, SPATA33, SPATS1, SRRT, SRSF12, STRN3, STS, STUM, SYNJ2BP, SYTL4, TAPBP, TAS2R20, TAX1BP3, TBC1D4, TCF7L2, TCOF1, TCP11L2, TCTN2, TEAD2, TEX35, TEX9, TFDP1, TFDP3, THBS3, TIFA, TMEM102, TMEM160, TNFSF18, TNFSF4, TOR1AIP2, TP53, TPM4, TRAF2, TRAK1, TRAPPC3L, TRIM22, TRNT1, TSEN2, TSLIG1, TSLIG3A, TSPEAR, TTPA, TTPAL, TULP2, TUT4, TWIST1, TYW1, UBAP2L, UBE2Z, UBE3C, UBE3D, UBXN7, UFM1, UHRF1, UPF2, URB2, USP10, USP15, VPS13C, WASHC2C, WDR1, WDR3, WTAP, ZBTB43, ZC3H11A, ZC3HAV1L, ZDHHC22, ZEB2, ZFP36L2, ZFP69B, ZFTRAF1, ZGRF1, ZKSCAN1, ZKSCAN5, ZNF100, ZNF121, ZNF124, ZNF138, ZNF141, ZNF169, ZNF17, ZNF208, ZNF217, ZNF267, ZNF280D, ZNF286A, ZNF343, ZNF367, ZNF431, ZNF480, ZNF486, ZNF492, ZNF530, ZNF544, ZNF551, ZNF552, ZNF566, ZNF594, ZNF616, ZNF649, ZNF675, ZNF676, ZNF678, ZNF69, ZNF695, ZNF704, ZNF714, ZNF721, ZNF728, ZNF736, ZNF737, ZNF738, ZNF765, ZNF770, ZNF841, ZNF91, ZNF99, ZRANB3, ZSCAN31

Column: 41419_2018_320_MOESM2_ESM.xls-down-regulated-Unnamed_5
Caption: PEAK**1**  Data set 1
Genes (572): AARS1, ABHD8, ABLIM3, ACSL6, ADA2, ADAM32, ADAMTSL4, ADCY4, ADGRD1, ADGRG7, ADM2, ADRB2, ADTRP, AFAP1L2, AIF1L, AKAP3, AKNAD1, AKR1B10, AKR1C1, AKR1C3, AKT3, ALDH2, ALPK2, AMIGO2, AMOTL2, ANKRD44, ANXA11, AP3B2, APBA1, APOBEC3B, APOC1, APOE, APOLD1, AQP11, AQP3, ARC, ARG2, ARHGAP30, ARID3B, ARL14, ARL4C, ARTN, ASB10, ASNS, ATP2C2, ATP4A, BACH2, BCAR3, BDKRB1, BDKRB2, BEST1, BEX1, BEX2, BEX4, BEX5, BHLHE40, BHLHE41, BMF, BMP6, BORCS8, BTLA, C16orf54, C1QL1, C1QL4, C1QTNF12, C1QTNF9, C1R, C1RL, C1S, C1orf162, C1orf54, C2orf78, C3, C5, CA3, CABCOCO1, CABP7, CACNA1G, CACNA1I, CACNG7, CALB2, CALCRL, CALHM3, CAPN5, CARS1, CATSPER1, CAVIN3, CCDC158, CCDC68, CCK, CCL26, CCM2L, CCN2, CCNB3, CD14, CD40LG, CD70, CD79B, CDHR4, CDK16, CDK17, CDK20, CDO1, CEBPB, CEBPG, CFAP144, CFAP45, CFAP47, CFAP52, CFAP58, CHAC1, CHD2, CHRD, CHRM3, CHST1, CHST6, CIMIP6, CITED4, CLDN25, CLEC4A, CLGN, CLIC3, CLMN, CMTM1, CMTM2, CNGA1, CNOT6, COL11A2, COL13A1, COL16A1, CORO2B, COXFA4L3, CPLX2, CREB3L3, CRISPLD2, CSF1R, CSF2RA, CSMD2, CSTA, CT47A11, CTAG1A, CTSK, CTSL, CXCL8, CXCR5, CYP2E1, CYP4F11, CYP4F12, CYP4F2, CYP4F3, CYP4F8, CYTH4, DAPK2, DAW1, DCLK1, DDIT3, DDIT4, DEFB131A, DEPP1, DET1, DHH, DHRS2, DKK3, DLK1, DMBT1, DMGDH, DNAAF6, DNAI1, DNMBP, DOCK2, DOCK3, DOK7, DPPA2, DUOX2, DUSP5, ECM1, EFHD1, EGR1, EGR2, EIF4EBP1, ELMOD1, EMILIN1, ENPP3, ENTPD8, EQTN, ERBB2, ETNPPL, FA2H, FAM107B, FAM151B, FAM167A, FAM178B, FAM234B, FAM25A, FAM43A, FBLN2, FBXO15, FGF21, FGG, FHAD1, FLT3, FOXL1, FOXQ1, FRMD4A, FRZB, FUT1, FUT3, FUT6, FYN, GADD45B, GCHFR, GDPD4, GEM, GFRA2, GJB4, GLB1L3, GLIPR1L2, GLYATL1, GOT1, GPR37, GPT2, GPX8, GRM8, GUCA1B, H1-0, HAPLN2, HBA2, HBEGF, HBG1, HEPN1, HES7, HEY1, HINT2, HKDC1, HMBOX1, HOXA2, HPCAL4, HS3ST6, HS6ST3, HTRA1, HVCN1, ID2, IGFBP6, IKZF1, IL11, IL1A, IL1RAP, IL1RN, IL20RB, IL2RB, IMMT, INMT, INSC, IRF7, ISG20, ITGA3, ITGAX, ITGB4, ITPRIP, JAKMIP3, JDP2, KCNC1, KCNE2, KCNG1, KCNJ1, KCNN3, KDR, KIAA0825, KIF5A, KIF5C, KLF4, KLK1, KLK11, KLK13, KRT5, KRT80, KRT86, KRTAP10-12, KY, L1CAM, LAMA3, LAMB3, LAMC2, LAMP3, LARP6, LAT2, LATS1, LCE3E, LCP1, LEFTY1, LEMD1, LHX1, LILRB3, LMCD1, LNP1, LOC728392, LOXL2, LRRC10B, LRRC36, LRRC37A3, LRRC56, LRRC75A, LRRD1, LURAP1L, LY6K, LY96, MAFF, MAGEB3, MAP1B, MAP1LC3B, MAPK11, MAT1A, MBD3, MCRIP1, MDGA1, MDGA2, MGAT3, MILR1, MIOX, MMP19, MMP8, MMRN2, MOXD1, MPP4, MSMP, MT1F, MTMR11, MYH7B, MYZAP, NANOS1, NAV2, NCAM1, NCF2, NCMAP, NDRG1, NEURL3, NGEF, NGFR, NHLH1, NIBAN1, NPHS1, NPPA, NPY1R, NQO2, NR1D1, NR4A3, NRP1, NRSN2, NT5E, NUPR1, ODAD1, ODAD4, ODAPH, OLFM1, OR10H2, OR10J1, OR1A2, OR2A42, OR7D2, OR7G3, ORM1, ORM2, P2RX6, P2RY10, P3H2, PADI2, PADI3, PAGE2, PAGE2B, PAGE4, PAQR9, PCDH19, PCDHA8, PCDHB10, PCDHB14, PCDHB4, PCED1B, PCK2, PDE2A, PDE4D, PDE4DIP, PDGFB, PDGFRB, PDLIM3, PDLIM5, PDLIM7, PDZK1, PHGDH, PIKFYVE, PIP5KL1, PKNOX2, PLA2G4E, PLAC1, PLAG1, PLAUR, PLB1, PLCD4, PLEKHG2, PLIN4, PLIN5, PLXDC1, POTEA, PPM1M, PRDM1, PRDM8, PRKCQ, PRPH, PRSS35, PRXL2A, PSAPL1, PSAT1, PSD2, PTPDC1, PTPN22, PTPRH, PTPRR, PYGM, RAB7B, RAET1E, RAPGEF4, RASGRF1, RASGRP2, RASGRP3, RBFOX3, RBP1, RDH12, RENBP, RGN, RGS9, RHCE, RHEBL1, RIIAD1, RMND1, RNASE1, RNASE6, ROBO4, ROPN1, RRM2, RTN2, SARM1, SASH1, SCG5, SDCBP2, SEMA7A, SERPINA3, SERPINA5, SERPINE1, SERPINF1, SERTAD1, SGPL1, SH2D3C, SH2D6, SH3GL2, SH3TC1, SIGLEC1, SIRT4, SLC10A5, SLC1A4, SLC22A16, SLC22A8, SLC2A14, SLC2A3, SLC3A2, SLC4A8, SLC6A9, SLC7A11, SLC7A5, SLC7A7, SLC9B1, SLCO2A1, SLFN14, SLIT1, SLPI, SMPD1, SMPD3, SNCA, SNX31, SPACDR, SPOCK1, SPON1, SPRY4, SPTB, SPTBN5, SPTSSB, SPX, SRCIN1, SSC4D, SSX4B, STAG3, STARD6, STC2, STK31, STRA6, STX1A, SUN3, SUSD4, TAAR5, TCEAL5, TCHH, TCP10L, TEX11, TEX14, TEX36, TGM2, TIGD3, TLR5, TM4SF19, TMC8, TMEM145, TMEM154, TMEM164, TMEM169, TMEM221, TMEM270, TMEM31, TMEM61, TMEM8B, TMPRSS11B, TMPRSS4, TNFRSF6B, TNP2, TNS4, TRAF1, TRIB3, TRIM42, TRIM50, TRIM6, TRIM9, TRIML2, TRPV2, TSC22D3, TSKS, TSPAN8, TTC28, TUBE1, UBA7, UBALD2, UBE3B, ULBP1, UNC5C, UPP1, USP50, USP6, UTP23, VAMP5, VAT1, VIM, VMO1, VSIR, VSTM1, VSTM2L, VTN, VWA5A, VXN, WFDC10B, WNT11, WNT4, WNT6, WWC3, XDH, XIRP1, XKRX, YBX2, YPEL1, ZACN, ZC3H12D, ZCCHC12, ZCCHC18, ZDHHC8, ZMAT1, ZNF160, ZSCAN10
